Gene lists read by software from the paper's tables and supplementary files (Rummagene). Names were converted to human gene symbols, whatever the organism studied; row order is not kept.

Genes (33): CSNK1D, RAF1, ERBB4, GSK3B, CSNK2A1, CDK1, ERBB3, AURKC, MAPK14, MTOR, AURKA, ERBB2, EGFR, INSRR, MAPK11, SRC, AURKB, BUB1, GSK3A, PLK1, FYN, MAP2K1, IGF1R, ARAF, PLK2, BRAF, CSNK1E, STK10, LCK, INSR, MAP2K2, CSNK1A1, CSNK2A2
Column: 41598_2021_Article_88150.nxml--Vertebrate_target
Caption: inhibitors that yielded the expected C. elegans loss-of-function phenotypes. In this way, we identified **1**  Druggable essential nematode kinase targetsEGFRERBB2ERBB3ERBB4MAP2K1MAP2K2PLK1PLK-2BRAFRAF1ARAFAURKBAURKAAURKCMTORCDK1MAPK11MAPK14SRCLCKFYNIGF1RINSRINSRRSTK10CSNK1ECSNK1DGSK3AGSK3BBUB1CSNK2A1CSNK2A2CSNK1A1

Genes (14): TTBK1, FRK, GSK3A, FER, STK24, FGFR3, IKBKE, NPR2, TTBK2, MAPK10, CSNK1A1, CSK, FGFR1, ABL1
Column: 41598_2021_88150_MOESM5_ESM.xlsx-Essential_NSK-Kinase_Domain_BLASTP_Alignment
Caption: 16 lead to lethal, sterile, embryonic lethal or larval arrest phenotypes (WormBase, Supplementary Table **2**)  Supplementary Table 2

Genes (130): INSRR, EPHA3, ALK, AURKB, ERBB4, BUB1, BTK, EIF2AK1, KDR, TEK, ARAF, CDC42BPB, PIK3CB, FGFR4, KIT, CSF1R, RAF1, PRKD1, CDK6, PRKCA, GSK3B, MAPK9, PTK2B, NEK9, MARK2, PIK3CA, IGF1R, TGFBR1, DDR2, GRK1, PRKCB, FER, MAPK10, CDK19, PRKD2, CAMK2B, FLT3, BCR, ERN1, FLT1, STK25, NTRK1, EPHA1, ABL1, PIK3CD, PTK2, MAPK11, MKNK1, BRAF, MAPK8, JAK1, MAP2K6, CSNK2A1, AKT2, MAP3K19, FLT4, STK32C, SRPK1, ERBB2, CHEK1, ERBB3, FGFR1, FGFR3, PLK1, PDGFRA, MAP2K2, PIKFYVE, RET, PIP5K1C, CSNK2A2, MST1R, ROS1, CDK8, LCK, CDK1, PDPK1, CAMK2G, MTOR, CDC42BPG, MUSK, MAP2K5, CSNK1E, MAPK14, AURKC, CLK3, AXL, FYN, CDK9, STK10, MET, GSK3A, PRKCG, TYRO3, LTK, CSNK1A1, SRC, EPHB6, CDK3, CSNK1D, MAST1, IKBKB, PIK3CG, CDKL3, AURKA, STK32A, INSR, CDK2, TSSK1B, EGFR, TBK1, MERTK, DDR1, ACVR1B, JAK3, PRKACA, FGFR2, SYK, PDGFRB, CIT, CAMK2A, RIPK2, CDK13, MAPK1, GRK3, MAP2K1, JAK2, CDK4, PAK5, PRKD3, TTK
Column: 41598_2021_88150_MOESM4_ESM.xlsx-Target_Analysis-Vertebrate_Target
Caption: phenotypes, including lethality (Let), larval arrest (Lva), sterility (Ste) and/or embryonic lethality (Emb) (Fig. **1**)  Supplementary Table 1

Paper: PMC8080662
